Paper: PMC11758661
Gene lists read by software from the paper's tables and supplementary files (Rummagene). Names were converted to human gene symbols, whatever the organism studied; row order is not kept.

Column: animals-15-00211.nxml-Table_1-Gene_Name
Genes (7): LGSN FAM47C HMCN1 ITIH3 TLR3 WASF3 JAKMIP3
